Paper: PMC11470041
Source: Rummagene, which extracts columns of genes from supplementary tables. Genes are given as human symbols even where the study used another organism, and not in the table's order.

Column: 41420_2024_2204_MOESM2_ESM.xlsx-Table_S1-Unnamed_2
Genes (12): TP53, AKT1, MYCN, AKT3, MYC, KRAS, PTEN, PIK3CA, MTOR, PIK3R1, AKT2, PIK3R2
